Gene lists read by software from the paper's tables and supplementary files (Rummagene). Names were converted to human gene symbols, whatever the organism studied; row order is not kept.

Genes (6): C4A, SUPT20H, PLAC8, C12orf57, C6, C9
Column: SC-016-D4SC07016J-s001.pdf-3-Atom_1

Genes (6): C7, PLAC8, C2, C3, C12orf57, C6
Column: SC-016-D4SC07016J-s001.pdf-3-Atom_2

Genes (7): C9, SUPT20H, PLAC8, C4A, C7, C6, C12orf57
Column: SC-016-D4SC07016J-s001.pdf-4-Atom

Genes (6): C3, C4A, C7, C2, PLAC8, BBS9
Column: SC-016-D4SC07016J-s001.pdf-4-Atom_4

Genes (7): C12orf57, SUPT20H, C9, C6, C7, C5, C4A
Column: SC-016-D4SC07016J-s001.pdf-5-Atom_1

Genes (5): PLAC8, BBS9, SUPT20H, C3, C2
Column: SC-016-D4SC07016J-s001.pdf-5-Atom_2

Genes (7): C12orf57, C9, C3, C7, SUPT20H, C4A, C6
Column: SC-016-D4SC07016J-s001.pdf-6-Atom

Genes (5): C2, C5, C9, C6, C12orf57
Column: SC-016-D4SC07016J-s001.pdf-6-Atom_1

Genes (6): PLAC8, BBS9, SUPT20H, C7, C3, C4A
Column: SC-016-D4SC07016J-s001.pdf-6-Atom_4

Genes (8): TBL1XR1, C3, PLAC8, C5, C2, C12orf57, C9, C4A
Column: SC-016-D4SC07016J-s001.pdf-7-Atom_3; SC-016-D4SC07016J-s001.pdf-8-Atom_4

Genes (8): F3, C4A, PLAC8, C12orf57, F2, C9, C2, C5
Column: SC-016-D4SC07016J-s001.pdf-8-Atom_3

Genes (8): C6, TBL1XR1, F2, SUPT20H, BBS9, C3, C4A, F3
Column: SC-016-D4SC07016J-s001.pdf-8-Atom_5

Paper: PMC11664251
